Source: Rummagene, which extracts columns of genes from supplementary tables. Genes are given as human symbols even where the study used another organism, and not in the table's order.

Genes (5): CRYAB ALDH1A1 HPGD ADRM1 PSMC4
Column: 41598_2025_Article_28793.nxml-Table_1-Unnamed_0

Paper: PMC12639069
